Paper: PMC10084603
Gene lists read by software from the paper's tables and supplementary files (Rummagene). Names were converted to human gene symbols, whatever the organism studied; row order is not kept.

Column: 12967_2023_Article_4099.nxml--Gene_name
Caption: 115 gene panel to a median unique read depth of ×368. This research identified **4**  TMB of nuclear genomes in cfDNA between mutated and non-mutated genesMAGEC1TTNZNF208MUC17PCLO
Genes (5): PCLO, ZNF208, MAGEC1, TTN, MUC17

Column: 12967_2023_4099_MOESM1_ESM.docx-0-Symbol
Caption: This study analyzed gene mutations across **1**  Additional file 1: Figure S1. TGCA early LUAD mutation cohort analyzed by SomaticSniper (A) Overview of TGCA Stage IA LUAD cohort mutations analyzed with the tool of SomaticSniper. (B) Waterfall of the top 150 mutated genes in the TCGA Stage IA LUAD cohort analyzed with the tool of SomaticSniper. Figure S2. TGCA early LUAD mutation cohort analyzed by MuTect (A) Overview of TGCA Stage IA LUAD cohort mutations analyzed with the tool of MuTect. (B) Waterfall of the top 150 mutated genes in the TCGA Stage IA LUAD cohort analyzed with the tool of MuTect. Figure S3. TGCA early LUAD mutation cohort analyzed by MuSE (A) Overview of TGCA Stage IA LUAD cohort mutations analyzed with the tool of MuSE. (B) Waterfall of the top 150 mutated genes in the TCGA Stage IA LUAD cohort analyzed with the tool of MuSE. Figure S4. The TMB of nuclear and mitochondrial genomes between groups with different clinical characteristics. (A) The TMB of nuclear genomes in tumor tissues between the age groups of ≤60 years and >60. (B) The TMB of nuclear genomes in tumor tissues between the groups of male and female. (C) The TMB of nuclear genomes in tumor tissues between the MIAs and IA groups. (D) The TMB of mitochondrial genomes in tumor tissues between the age groups of ≤60 years and >60. (E) The TMB of mitochondrial genomes in tumor tissues between the groups of male and female. (F) The TMB of mitochondrial genomes in tumor tissues between the MIAs and IA groups. (G) The TMB of nuclear genomes in cfDNA from plasma samples between the age groups of ≤60 years and >60. (H) The TMB of nuclear genomes in cfDNA from plasma samples between the groups of male and female. (I) The TMB of nuclear genomes in cfDNA from plasma samples between the MIAs and IA groups. (J) The TMB of mitochondrial genomes in cfDNA from plasma samples between the age groups of ≤60 years and >60. (K) The TMB of mitochondrial genomes in cfDNA from plasma samples between the groups of male and female. (L) The TMB of mitochondrial genomes in cfDNA from plasma samples between the MIAs and IA groups
Genes (115): PTPRT, ANK2, CSMD1, MAP2K1, LRP1B, STK11, NLRP3, PRUNE2, EGFR, DMBT1, NAV3, TAF1L, FAM135B, ZFHX4, RYR1, PKHD1L1, BRAF, PCDH11X, ZNF208, VCAN, ARHGEF1, NRAS, TNN, TMPRSS15, MYH8, FAM47A, MAGEC1, TRPA1, GRIN2B, CTNNB1, PCLO, ADAMTS12, TTN, COL3A1, MUC16, APOB, NALCN, MUC17, BRINP3, AFF2, PCDH18, ZNF831, MYH7, PTPRD, TNR, PAPPA2, SPTA1, SYNE2, UNC79, MET, PXDNL, HMCN1, PCDH15, PLXNB3, ROS1, SI, ASPM, USH2A, RET, ZNF804A, NRXN1, HERC2, DNAH5, RELN, ERBB2, PIK3CA, SEMA6D, COL11A1, HCN1, NF1, SPATA31D1, CDH10, DCAF12L1, OR6K2, FLG, CSMD3, LRRC7, RBM10, LTBP1, PNISR, ALK, FAT3, ABCA13, COLGALT2, DCAF8L2, HEPH, DNAH9, MXRA5, LRRIQ1, KRAS, RP1L1, CACNA1E, EIF4G1, TP53, LRP2, RYR3, TENM2, FAM47C, NPAP1, RIMS2, CDH12, MACF1, RYR2, EYS, FBN2, DMD, AHNAK2, ASTN1, COL12A1, ERICH3, CRB1, KEAP1, ZNF536, XIRP2, TRPC5
